Gene lists read by software from the paper's tables and supplementary files (Rummagene). Names were converted to human gene symbols, whatever the organism studied; row order is not kept.

Genes (5): ATG7, GAPDH, MAP1LC3A, RUNX2, SPP1
Column: SCI2022-2983862.nxml--Name
Caption: RT reagent kit (Takara, Otsu, Shiga Prefecture, Japan). The primers used are listed in **Table 1**  Primer sequencesALPReverseRUNX2OPNLC3ATG7GAPDH

Paper: PMC9553533
